Paper: PMC11320350
Gene lists read by software from the paper's tables and supplementary files (Rummagene). Names were converted to human gene symbols, whatever the organism studied; row order is not kept.

Column: ACEL-23-e14195-s001.xlsx-Table_S4-Unnamed_2; ACEL-23-e14195-s001.xlsx-Table_S4-Unnamed_4
Genes (126): BCAN, CD248, PEPD, GP2, GZMA, REG3G, ITGAM, DCXR, CA14, CNDP1, SPP1, SCG2, KRT19, PTGR1, ODAM, NTF4, WFDC2, EPHA4, SCG3, PTN, EDA2R, CALCA, ICAM5, MEP1B, LTO1, TNC, CRISP3, CPA2, CDCP1, ADAMTS16, IGFBP7, KLK4, SELENOP, APOE, TNFRSF6B, CEACAM6, SCGB1A1, NEFL, CBLIF, EGFR, NPPB, AGER, NCAN, TFF3, PRSS8, SELL, SLITRK2, IL33R, SFTPD, TXNDC15, DKK4, SPOCK1, AREG, SKAP1, RBFOX3, FLT3, GDF15, FGFBP1, LTBP2, CD34, OPTC, MMP9, FAP, HGF, SOST, CRH, DSG4, KLK3, VGF, ICAM3, MMP12, HPGDS, CTHRC1, GALNT5, CHAD, C7, GFAP, TNFRSF10B, SPON1, LRTM2, AGR2, BRK1, TNR, MMP10, FASLG, CEACAM5, SFRP1, ITGA2, OCLN, LCP1, MET, CTRC, KIT, GALNT7, TPK1, BAG3, FCRL1, SLITRK1, ART3, IL22, CRTAC1, MEPE, XG, IL6, CELA2A, LRRN1, FGFBP2, TTR, ADA2, IGFBP3, REN, SEZ6L, BCAM, DDC, CA4, SCGB3A1, IZUMO1, TNN, ITGAV, COL24A1, ADAMTS13, PRG3, ADM, HAVCR1, SDC4, ADGRG2
